Paper: PMC4988977
Source: Rummagene, which extracts columns of genes from supplementary tables. Genes are given as human symbols even where the study used another organism, and not in the table's order.

Column: Table3.xlsx-Sheet1-Unnamed_1
Caption: to better understand the variable susceptibility of individuals to bilirubin toxicity. The complete tier **3**  Tier 3: In silico—comparative analysis of gene expression in susceptible and resistant brain regions in data from the Allen Brain Atlas. Gene expression data from the Allen Brain Atlas (n = 6) was collected from two brain region comparisons. 3A shows significantly different (p < 0.05) genes with the 100 largest fold change differences that were upregulated in the IC vs. SC. 3B shows significantly different (p < 0.05) genes with the 100 largest fold change differences that were upregulated in the SC vs. IC. 3C shows significantly different (p < 0.05) genes with the 100 largest fold change differences that were upregulated in the GP vs. PU. 3D shows significantly different (p < 0.05) genes with the 100 largest fold change differences that were upregulated in the PU vs. GP. This list was last updated on 7/14/16  Click here for additional data file
Genes (83): JCAD PRMT8 IL26 SYT10 PLCD4 SIX3 KRT17 CHSY3 PDYN HSPB3 STON1 TESC UNC5D CLPSL2 MYL2 CEMIP LGALS13 PLEKHG4 FGF18 MITF CHRNB3 SYCP1 BIN2 MSI2 CPNE5 RPRML IBSP SOD3 CRYBA2 DRD2 NTN1 FZD8 DAO SHOX COL12A1 MYO5B TTN GREB1 TPBG CYP26B1 LOXL2 SLC17A6 TMEM200A ENC1 GAS2 KCNJ4 NKX6-1 TYRP1 PLK5 KDF1 PARM1 ANXA11 LGALS16 SYT12 NETO2 TP53AIP1 CITED4 HPSE TMEM215 STRIP2 RAP1GAP2 KRT9 CNIH3 SEMA7A ANGPT1 SPARCL1 SEMA5B KCNH7 ZFHX4 GAL MAF LANCL3 NPY ARC PLXDC1 TC2N CRHBP NRGN EN1 EMP1 CNPY1 SHISA3 SOHLH1

Column: Table3.xlsx-Sheet1-Unnamed_7
Genes (53): PTPRR NPPC DUSP10 ADRA1D NPPB CTHRC1 TAFA3 OTX2 NPSR1 NR2F2 LYPD6B ETV1 NELL1 OPALIN CORIN CDH8 PCP4L1 KCNF1 LYPD6 PLPP4 WNT5B SOX14 STAT4 PAX3 SPTBN5 TLX2 CLIC6 RASEF BARHL2 SYNPR ST14 QPCT CARTPT SNCAIP DMBX1 LGR5 EYA1 STYK1 FST CPLX3 KCNJ6 RASL10A GREM2 CDH1 PCDH11Y SEMA3C SERPINF1 RAB27B OR3A2 SP5 GRIK1 NR2E1 CDHR3

Column: Table3.xlsx-Sheet1-Unnamed_13
Genes (59): SPMIP5 PTTG2 PHLDA2 IRX5 APLNR CTXN3 BEAN1 CPS1 SERPINA3 EIF4E1B DAO HAPLN4 SLC6A11 IRX2 TLX2 C10orf105 IGDCC4 ADCY8 RAB3B CD44 GFAP NEFH NRG1 PIRT RET PTTG1 PGAM2 CHRM4 GLI1 CHRM5 MBOAT1 PVALB SRPX IRX3 KCNJ16 TNC CARTPT CPAMD8 DNAAF19 GMPR EPN3 NMU GABRA1 SLC17A6 RAB7B FLT3 PPDPFL SDCBP2 ASAH2B LGI2 TSPAN8 SPARC MYBPC1 CPXM2 KANK4 GPRIN2 ELAVL4 F2RL2 ONECUT1

Column: Table3.xlsx-Sheet1-Unnamed_19
Genes (85): CORT DNAH2 TMEM158 DRD2 COCH KCNAB1 PENK PDYN GPR88 PLK2 TNFRSF8 ADRA2C RBFOX1 SH3RF2 KCNQ5 TDRD12 ARPP21 ONECUT3 PTPN7 CAMK2A FBXL16 GPR6 RARB CNR1 SYTL5 ADORA2A PDE1B NRGN ONECUT2 KCNF1 KCNS2 AKAP5 DCLK3 ZNF831 CPNE5 HTR4 ST8SIA3 BAIAP2 DGKH PASK KCNJ4 KCNJ1 KCNH4 KCNG3 ADAMTS3 CALB1 MYB MME AMBN WIF1 HPCA WNT6 DGKB TPBG CRACDL CAMKV STRIP2 PDE10A CRYM RGS14 LPL PTPRT SMPD3 ITPKA CCNO KCNV1 ATP2B1 ANO3 TMEM272 C6orf141 ANKRD33B ISLR2 RASD2 RGS9 NGEF PRKCB GABRA4 DRD1 EGR3 TESPA1 BCL11B RPRML CA12 TAC1 EGR4

Column: Table2.xlsx-Sheet1-Supplemental_Table_2
Caption: The tier **2**  Tier 2: In vitro—genetic responses to bilirubin in neuronal and glial cell cultures. This list represents the genes reported to be affected in either expression level or protein response in cultured cells exposed. Cell types include human neuronal (SH-SY5Y cells), primary rat astrocytes, primary rat oligodendrocytes and primary rat microglia. A reference for each gene is listed in the final column  Click here for additional data file
Genes (231): TRAM1 TMED10 ATF4 WIPI1 KLF6 DNAJB9 GOLPH3L XK VGF SLC39A14 ATF5 SEL1L SEL1L3 UFL1 CDC42EP1 SDF2L1 MMP2 MAPK14 WDR45 NAB2 RAB5A ATF3 CRELD2 CEBPG HERPUD1 VEGFA MINAR1 ARFGAP3 MAPK3 SLC50A1 CASP9 SLC1A4 FAM131A LBH MOXD1 OLIG2 LZTFL1 TRIB3 CASP8 DDIT3 FNDC3B GTPBP2 IRF7 GFPT1 MAGT1 GOLGA2 DCN PSENEN SSR1 IL6 MED8 GOLGB1 SCG2 SEC61A2 WARS1 SCRG1 CALCOCO2 TSC22D3 ABCG1 CASP2 CASP3 EDEM1 TNF ARHGEF2 SQSTM1 PER1 DDIT4 PTGFR PREB ERN1 GDF15 CALCB FICD PRNP MOCOS UFM1 CCDC81 KDELR3 SAT1 MCFD2 RWDD2A ERO1B BET1 MMP9 FAF2 CD36 TENT5A NFIL3 HSPA9 SEC23B ARF4 NIBAN1 JUND EDEM2 NFKB2 VLDLR ARL1 LAMP3 BCL2L13 MBP FAM149A SLC7A5 ACADVL ZFP69B CRY1 NOS1 SPCS3 PGM3 GOLGA3 PCK2 TMEM39A MRPL58 ACSL3 CREB3L2 AKAP17A ATF6 INHBE ECEL1 XBP1 ITPKB NDEL1 EAF2 PTGS1 CHAC1 PTGS2 EOLA2 TSPYL2 MTHFD2 OPTN NFKB1 SEC61A1 ME1 PRAF2 BDKRB2 TMEM214 C2CD2L P4HA2 GABARAPL1 AARS1 CKAP4 SETX GOSR2 STAT3 ASNS SCFD1 PSEN2 SCD CTH CCPG1 CEBPB JUN EIF2AK3 SLC35B1 RRBP1 HYOU1 ARFIP2 SLC7A11 EIF1 TMED9 XPOT GORASP2 TNFRSF1A CALCA LGALS8 SERPINH1 PCNX2 IL1B PDIA6 MOGS NQO1 INTS6 SEC13 RCN1 SERP1 PYCR1 NRBF2 KCNJ2 HSPA5 POFUT2 TMEM243 MANF ARMCX3 SEC24D IL10 GCC1 NANS SH3TC1 SLC3A2 MAFG DERL2 CDK2AP2 SEPTIN6 ASL SLC33A1 CHPF2 STC2 GPRC5C SEC63 IAH1 SHMT2 TMEM135 RHOQ LARP6 DNAJB2 PHGDH ARMCX1 DNAJC10 MCTP2 MAPK1 PDIA5 CAPN1 TMED2 PMM2 EIF5 SEC31A GOT1 NEU1 GCLM TMF1 FAM174B MAPK8 HSP90B1 FKBP11 SLC2A10 CARS1 CANX CREM NUCB2 KCTD7 IFRD1 MYDGF

Column: Table1.xlsx-Sheet1-Unnamed_1
Caption: that affect elimination of bilirubin include allelic variation in the regulatory region of the UGT**1**  Tier 1: Known genetic risk factors for increased hyperbilirubinemia. This list represents the classical list of genes associated with hyperbilirubinemia, jaundice and kernicterus. A reference for each gene is listed in the final column  Click here for additional data file
Genes (15): SPTA1 GSTA2 HMOX2 GSTA5 GSTA1 PKLR SLCO1B1 BLVRA UGT1A1 HMOX1 ANK1 EPB42 G6PD SPTB SLC4A1
